Source: Rummagene, which extracts columns of genes from supplementary tables. Genes are given as human symbols even where the study used another organism, and not in the table's order.

Genes (222): ABCA1 ABCG1 ADAM17 AGER AHR AKT1 ALB AMBP APLN APP ARHGAP21 ARNT2 ARRB2 ATF4 BCL2L1 BCL6 BMP2 BMP4 BMP7 BMPR1B BPIFA1 BRCA1 C3AR1 C5AR1 C5AR2 C6 C7 C9 CAT CCL5 CCN1 CCND1 CCR5 CD14 CD200 CD40LG CD5 CDX2 CEBPA CEBPE CHRNA7 CLEC7A COL18A1 COL6A1 COL9A1 COMMD3-BMI1 CORT CSF2 CSHL1 CTNNB1 CX3CR1 CXCL2 CXCL3 CYLD DCN DLX3 DMD DOCK8 DUSP1 EBF1 EGR1 ELANE EOMES EPHB4 FABP4 FASN FAT1 FBXO32 FLT3LG FOXA1 FOXA2 GATA1 GATA4 GATA6 GDNF HAND2 HEY2 HIPK2 HNF1A HNF4A HNRNPK HSP90B1 HSPD1 ID1 IFNG IGF1 IHH IKBKB IL11 IL12A IL12B IL15 IL17A IL17C IL17F IL17RA IL1A IL1B IL2 IL23A IL7R INSIG1 IRAK3 IRF5 ISL1 JAG2 JAK2 JAK3 KCNK9 KEAP1 KLF15 KLF2 KLK5 KRT17 LCN2 LECT2 LGALS3 LHX1 MEF2C MEF2D MEOX2 MET MIF MITF MOG MRTFB MYD88 MYF6 MYOCD MYOD1 NFATC2 NLRC4 NLRP12 NOD2 NOS2 NPM1 NR0B2 NR1H2 NR5A2 NRIP1 NTN1 ORAI1 P2RX7 PARP1 PAX7 PDCD4 PER1 PF4 POU4F1 PPARD PPARGC1A PPP2CA PRKCA PTCH1 PTGER2 PTPN11 PTPRJ RAC1 RAF1 RARB RBL2 RELA RET RHO RICTOR RIPK2 RNASE1 RNASE2 RORC RPSA RTN4 RUNX1 S100A9 SAMSN1 SASH1 SIM1 SIRPA SMAD4 SMARCA4 SMARCB1 SMARCC1 SMARCD3 SOCS1 SOX11 SOX2 SOX3 SOX8 SOX9 SP3 SP7 SPHK1 SPI1 SREBF1 STAT3 STAT5A SYK TAC1 TBX5 TCF3 TCF4 TEK TGIF1 THBS4 THRA THRB TICAM1 TIPE2 TLR3 TLR4 TLR5 TLR9 TNF TNFSF12 TNNI3 TP53 TRH TRPV4 VIP VIPR1 WNT11 ZC3H12A ZFP36
Column: mbo002152280st4.xlsx-Table_S4-Table_S4_Results_for_Upstream_Regulator_Analysis
Caption: which 76 are predicted to be activated and 102 are predicted to be repressed (**Table S4**)  Results for upstream regulator analysis. Based on gene targets in the data set, predicted upstream regulators of those genes have been identified in C. albicans-inoculated mice and compared to those in naive controls. A z score of >2 (activated) or ≤2 (inhibited) is considered statistically significant. Genes known to control the expression of IL-1β are highlighted in gray  Table S4, XLSX file, 0.1 MB

Genes (1021): A1CF A2M AADACL4 AAK1 ABCA12 ABCA13 ABCB4 ABCB5 ABHD12B ABO ABRA ACKR4 ACOD1 ACOT12 ACP7 ACTA1 ACTC1 ACTG2 ACTN2 ACYP2 ADAMTS18 ADAMTS6 ADAMTS8 ADGRG7 ADPRHL1 ADSS1 AGR2 AGTR1 AIPL1 AJAP1 AK1 ALAS2 ALB ALDOB ALPK2 ALPK3 ALX4 AMPD1 ANK1 ANKRD1 ANKRD12 ANKRD2 ANKRD23 ANKRD26 ANKS4B ANO5 AOC1 APOBEC2 AQP4 ARAP2 ARHGAP5 ARID4B ART1 ASB10 ASB11 ASB12 ASB14 ASB15 ASB16 ASB2 ASB4 ASB5 ASPNAT ASPRV1 ATAD2B ATF3 ATM ATOH1 ATP11C ATP12A ATP13A4 ATP1B2 ATP2A1 ATP6V0D2 ATP7A ATRX AWAT1 AWAT2 B3GNT7 BAIAP2L2 BDP1 BEST3 BGLAP BLTP1 BMPR2 BOD1L1 BRWD3 C10orf62 C10orf71 C1QTNF3 C2CD4B C3orf18 C4orf33 C5 CA1 CA14 CA3 CA4 CACNA1B CACNA1S CACNG1 CACNG5 CADPS CALB2 CALCR CALCRL CAMK2A CAMP CAP2 CAPN3 CAPS2 CARF CASP8AP2 CASQ1 CAV3 CAVIN4 CBL CCAR1 CCDC141 CCDC18 CCDC39 CCDC82 CCDC88A CCL3L3 CCL4 CCN4 CCR1 CCR2 CD177 CD19 CD2AP CD300LF CD5L CD79A CD79B CDH15 CDH16 CDH17 CDH19 CDH2 CDHR2 CDHR5 CDK6 CDX1 CEACAM18 CEACAM20 CEBPE CELA1 CELF3 CENPE CENPF CEP290 CEP85L CES4A CFI CFTR CGREF1 CHAD CHAT CHD5 CHGB CHI3L1 CHIC1 CHM CHML CHRNA3 CHRNA7 CHST4 CILP2 CKB CKM CKMT2 CLCA1 CLCA4 CLCN1 CLDN15 CLDN2 CLDN3 CLDN6 CLDN8 CLEC11A CLEC1A CLEC3A CLEC4D CLEC4E CLEC7A CLK1 CLPS CMC4 CNMD CNN1 CNR1 CNTN5 COCH COL10A1 COL11A1 COL11A2 COL13A1 COL22A1 COL2A1 COL4A3 COL8A1 COL8A2 COL9A1 COL9A2 COL9A3 COMP CORO6 COX6A2 COX7A1 CPLX1 CPN1 CPS1 CPZ CRABP1 CREB5 CRYAB CRYBB1 CRYBB2 CSN3 CSRP3 CSTA CTHRC1 CTSE CTSG CTSK CTXN1 CTXN3 CWF19L2 CXCL13 CXCL2 CXCL3 CXCL6 CYP11A1 CYP2C18 CYP2E1 CYP4A11 CYP4A22 CYP4F11 CYP4F12 CYTL1 DCDC2 DCSTAMP DEK DEPDC1 DGAT2L6 DGKB DHRS7C DIO1 DIRAS2 DISP2 DKK1 DMBT1 DMP1 DMRT2 DNAJB5 DNAJC22 DNTT DRD4 DSC1 DSG1 DSG3 DUSP10 DUSP29 DZIP3 E2F2 EEA1 EEF1A2 EFCAB6 EGR2 EGR4 ELANE ELAVL2 ELAVL3 ELAVL4 ENDOU ENO3 ENTPD8 EPB42 EPGN EPHA5 EPOR EPS8L3 EPX ERBIN EREG ERMAP ESCO1 ESCO2 ESF1 ESRRB ETNPPL EXPH5 FA2H FABP3 FABP7 FAM135A FAM199X FAP FAR1 FBLN7 FBN2 FBP2 FBXO40 FCGBP FCN1 FCRL5 FCRLA FER1L6 FETUB FGD4 FGF6 FGG FHL1 FITM1 FMOD FNDC5 FSD1L FSD2 FSTL5 FUT9 FXYD1 FZD9 G2E3 GABRG2 GAL3ST2 GAN GATA1 GBP5 GBP7 GCC2 GCNT3 GFI1B GGT1 GHRH GLOD5 GMPR GP2 GP5 GP6 GP9 GPA33 GPM6B GPR12 GPR22 GPR83 GREM1 GRIA2 GRM8 GSDMC GUCA2A GUCA2B HACD1 HAO2 HAPLN1 HAS3 HAUS3 HBB HBQ1 HDC HECW1 HEMGN HEPACAM2 HEPHL1 HGF HHATL HIPK2 HJV HLA-A HNF1A HNF4A HNF4G HOOK3 HOXB13 HOXC13 HOXC9 HPD HPGDS HSD3B1 HSPB2 HSPB6 HSPB7 HTR3A HTR3B HYCC2 IBSP IDO1 IFI16 IFITM5 IFNL3 IGFALS IGFBPL1 IGFN1 IHH IKZF2 IL12A IL12B IL13RA2 IL17A IL17B IL17C IL17F IL1B IL1RN IL20 IL22 IL22RA1 IL23A IL23R IL24 IL36A IL36RN IL40 IL6 INSC INSL5 IP6K3 IRX3 IRX4 ISLR ITGA11 ITGA2 ITGAD ITGB1BP2 ITGB8 ITGBL1 ITM2A JCHAIN JMJD1C JPH1 JPH2 JPH3 JRKL JSRP1 KAZALD1 KCNA2 KCNA7 KCNC1 KCNC4 KCNF1 KCNG1 KCNJ11 KCNJ12 KCNJ16 KCNJ3 KCNK4 KCNQ2 KDM7A KEL KERA KIAA0319 KIF12 KIF18A KIF1A KIF20B KIF5A KLF1 KLHL11 KLHL28 KLHL30 KLHL31 KLHL38 KLHL40 KLHL41 KLK3 KLK6 KNDC1 KNG1 KNL1 KRT17 KRT20 KRT25 KRT27 KRT28 KRT31 KRT35 KRT71 KRT72 KRT73 KRT76 KRT77 KRT79 KRT8 KRT86 KRTAP1-3 KRTAP1-5 KRTAP10-7 KRTAP11-1 KRTAP13-1 KRTAP13-2 KRTAP15-1 KRTAP19-3 KRTAP2-1 KRTAP3-3 KRTAP4-3 KRTAP4-8 KRTAP4-9 KRTAP7-1 KRTDAP LAMA3 LAMP5 LBX1 LCE1D LCN2 LCOR LCORL LDB3 LEP LGALS4 LHX2 LILRB4 LIN28A LIN28B LINGO3 LIPC LMBRD2 LMCD1 LMOD1 LMOD2 LMOD3 LMX1B LNPEP LPO LRAT LRIF1 LRRC15 LRRC19 LRRC30 LRRC66 LRRC8B LRRCC1 LUC7L3 LY6G6F LYG1 LYPD5 LYPD8 LYSMD3 LZTFL1 MAB21L3 MAB21L4 MACC1 MACROD1 MAPK8IP2 MARCHF7 MATN1 MATN3 MATN4 MB MBNL3 MDK MDM4 MEFV MELTF MEP1A MEP1B MEPE METTL21C MFSD2B MGAM MGAT4C MIS18BP1 MLF1 MLIP MMP10 MMP13 MMP17 MMP3 MMP8 MMP9 MOXD1 MPL MPO MS4A1 MS4A3 MS4A8 MSLN MSS51 MSTN MT-CO3 MTARC1 MUC13 MUC2 MYADML2 MYB MYBL1 MYBPC1 MYBPC2 MYBPH MYF6 MYH1 MYH2 MYH3 MYH4 MYH7 MYL1 MYL10 MYL11 MYL2 MYL6B MYL9 MYLK2 MYLK4 MYO18B MYO1A MYO7B MYOC MYOD1 MYOM2 MYOT MYOZ1 MYOZ2 MYPN MYRF MYSM1 MYT1 MZB1 NAGS NAP1L5 NBEAL1 NCAM2 NECAB1 NEFL NEMF NEU2 NEURL1 NFASC NFAT5 NFE2 NFKBIZ NIPBL NKX2-3 NKX3-1 NLRP3 NLRP6 NLRP9 NOX1 NOXA1 NPNT NPR3 NPTX2 NR1I2 NR2C2 NRAP NREP NRSN1 NWD2 OBSCN OCSTAMP ODAPH OGN OLAH OR2AT4 OSCAR OSM OSTN OTC P2RX1 PAK3 PANX3 PAPPA2 PAX1 PAX5 PCDH10 PCDH11X PCM1 PCMTD1 PDE4DIP PDGFRL PDK4 PFKM PGAM2 PGLYRP3 PGM1 PHEX PHF20L1 PHIP PHKA1 PHKG1 PI15 PIKFYVE PITX2 PITX3 PKDCC PKIA PKLR PLA2G10 PLA2G2E PLAAT1 PLCD4 PLCL2 PLCXD3 PLP1 PLPP7 PMCH PNISR PNOC PNPLA5 PODNL1 PODXL2 POF1B POPDC1 POU2AF1 PPP1R14D PPP1R1A PPP1R1B PPP1R27 PPP1R3C PPP4R3B PRAP1 PRDM14 PREX2 PRG2 PRG3 PRKCQ PROC PROKR2 PRPF39 PRPH PRRG4 PRSS35 PRSS57 PRTN3 PSORS1C2 PTGIS PTGS2 PTH1R PTK6 PTPN4 PTPRH PTPRZ1 PTX4 PVALB PYGM PYY R3HDML RAB3C RAB9B RAG1 RANBP3L RAPGEF5 RASD2 RBM24 RBM38 RBM41 RBP4 RDH16 REG3G REG4 REL REPS2 RESF1 RETN REV3L RFX3 RGS17 RGS7BP RHAG RHCG RICTOR RIF1 RIT2 RNASE2 RNF183 RO60 ROCK1 RP2 RPL3L RRAGD RSBN1 RTN2 RTP1 RXFP1 RXRG RYR1 RYR3 S100A8 S100A9 SAA2-SAA4 SACK1A SACK1B SACK1E SAMD11 SAMD9L SATB2 SBK2 SCAI SCGN SCN1B SCN3A SCN4A SCN4B SCN9A SCRG1 SCX SELP SEMA4G SEMA6C SERPINA1 SERPINA3 SERPINF1 SFRP1 SFTPA1 SFTPD SGCA SGCG SH3BGRL SHISA4 SHISAL1 SHOX2 SIRPB1 SLC10A4 SLC13A1 SLC13A5 SLC15A3 SLC15A5 SLC16A14 SLC17A4 SLC25A21 SLC25A4 SLC26A3 SLC26A4 SLC26A9 SLC2A4 SLC30A10 SLC34A3 SLC38A3 SLC38A4 SLC38A5 SLC39A4 SLC39A5 SLC40A1 SLC4A1 SLC5A1 SLC5A5 SLC5A7 SLC6A14 SLC7A11 SLC7A14 SLC8A3 SLC9A2 SLC9B2 SLF1 SLFN12L SLFN14 SMC2 SMC4 SMC5 SMCO1 SMPX SMTNL1 SMTNL2 SMYD1 SNAP25 SNCA SNORC SNTB2 SORCS3 SOST SP7 SPIB SPIC SPINK1 SPINK4 SPOCK3 SPP1 SPTA1 SPTB SRCAP SREK1 SRL ST3GAL5 ST8SIA3 ST8SIA5 STAB2 STAC3 STC2 STON2 SULT1B1 SULT1C2 SULT4A1 SUSD5 SV2C SYCN SYCP2 SYCP3 SYNM SYNPO2L SYPL2 SYT1 SYT10 SYT4 SYTL5 TASOR TASOR2 TAT TBX15 TC2N TCAP TCEA3 TCEAL7 TCHHL1 TDO2 TFAP2B TFF3 TG TGM3 TGM6 THBS4 THOC2 TIGD4 TIMP4 TLCD3B TM4SF19 TM4SF20 TMCC2 TMEM171 TMEM182 TMEM229B TMEM233 TMEM236 TMEM38A TMEM52 TMOD4 TMPRSS11A TMPRSS11E TMPRSS11F TMPRSS6 TMT1B TMTC3 TNFRSF13C TNFSF11 TNMD TNN TNNC1 TNNI1 TNNI2 TNNT1 TNNT3 TPBGL TPH1 TPSG1 TREM1 TREML1 TRIM10 TRIM31 TRIM54 TRIM55 TRIM58 TRIM63 TRIM72 TRMT13 TRPM6 TRPM7 TSPAN33 TSPO2 TTC14 TTLL6 TTN TTR TUBAL3 TUBB1 TUBB3 TXLNB UBA6 UBE2V2 UBN2 UCMA UCP3 UNC5CL UNC80 UPRT USH1C USP13 USP34 USP51 USP9X UVSSA VAT1L VGLL2 VIL1 VIP VPREB3 VPS13A VSIG1 WASHC4 WDFY2 WFDC1 WIF1 WNT8B XIRP1 XRN1 YES1 YIPF7 ZAN ZBED6 ZBTB20 ZBTB26 ZBTB41 ZC3H12A ZC3H12C ZFC3H1 ZFP62 ZFP92 ZG16 ZIC1 ZKSCAN8 ZNF14 ZNF182 ZNF280D ZNF292 ZNF329 ZNF442 ZNF445 ZNF518A ZNF616 ZNF638 ZNF644 ZNF665 ZNF711 ZNF729 ZNF761
Column: mbo002152280st2.xls-Table_S2-Table_S2_Differentially_expressed_host_genes
Caption: that were differentially expressed in the C. albicans-infected tissue relative to the naive tissues (**Table S2**)  List of differentially expressed mouse genes. Expression values represent log2-fold changes in infected samples from values for naive samples  Table S2, XLS file, 0.2 MB

Paper: PMC4453569
